Paper: PMC12628177
Source: Rummagene, which extracts columns of genes from supplementary tables. Genes are given as human symbols even where the study used another organism, and not in the table's order.

Column: mmc1.pdf-1-Refs; mmc2.pdf-6-Refs
Genes (6): RPS20, RPS21, RPS23, RPS24, RPS25, RPS26

Column: mmc1.pdf-2-Unnamed_5; mmc2.pdf-7-Unnamed_5
Genes (5): FAU, HTR1E, RPS27, RPS28, RPS29
